Paper: PMC8677531
Gene lists read by software from the paper's tables and supplementary files (Rummagene). Names were converted to human gene symbols, whatever the organism studied; row order is not kept.

Column: goab032_supplementary_data.docx-1-Items
Caption: In the bNLR-high group, neutrophils were the most significantly enriched cells in tumour tissues (**Supplementary Table 1**)  Click here for additional data file
Genes (75): ADORA2A ARG1 BTLA BTN3A1 BTN3A2 CCL5 CD27 CD274 CD276 CD28 CD40 CD40LG CD70 CD80 CTLA4 CX3CL1 CXCL10 CXCL9 EDNRB ENTPD1 GZMA HAVCR2 HLA-A HLA-B HLA-C HLA-DPA1 HLA-DPB1 HLA-DQA1 HLA-DQA2 HLA-DQB1 HLA-DQB2 HLA-DRA HLA-DRB1 HLA-DRB5 HMGB1 ICAM1 ICOS ICOSLG IDO1 IFNA1 IFNA2 IFNG IL10 IL12A IL13 IL1A IL1B IL2 IL2RA IL4 ITGB2 KIR2DL1 KIR2DL3 LAG3 MICA MICB PDCD1 PDCD1LG2 PRF1 SELP SLAMF7 TGFB1 TIGIT TLR4 TNF TNFRSF14 TNFRSF18 TNFRSF4 TNFRSF9 TNFSF4 TNFSF9 VEGFA VEGFB VSIR VTCN1

Column: goab032_supplementary_data.docx-2-Items
Caption: In the bNLR-high group, neutrophils were the most significantly enriched cells in tumour tissues (**Supplementary Table 1**)  Click here for additional data file
Genes (37): ARG1 CCL17 CCL2 CCL3 CCL4 CCL8 CD274 CSF3 CXCL1 CXCL12 CXCL16 CXCL2 CXCL3 CXCL5 CXCL6 CXCL8 CXCR4 ELANE ICAM1 IFNA1 IFNA2 IFNB1 IL10 IL12A IL12B IL1A IL1B IL2 IL4 IL6 IL7 MMP9 TGFB1 TGFB2 TGFB3 TNF VEGFA
